Gene lists read by software from the paper's tables and supplementary files (Rummagene). Names were converted to human gene symbols, whatever the organism studied; row order is not kept.

Genes (7): AZIN1, BLCAP, COG3, FLNB, GLI1, NEIL1, SLC22A3
Column: v1.xml-Table_2-Editing_promotes_cancer_growth_and_progression

Paper: PMC8019592
